Paper: PMC9637107
Gene lists read by software from the paper's tables and supplementary files (Rummagene). Names were converted to human gene symbols, whatever the organism studied; row order is not kept.

Column: 41419_2022_5366_MOESM2_ESM.docx-1-Primer
Caption: alteration pattern of ARHGEF2 in human PCa samples from the cBioportal website (Supplementary Fig. **1**)  Supplementary information
Genes (8): AR, ARHGEF2, CHGA, GAPDH, KLF4, KLK3, MYC, SYP
